Paper: PMC12132279
Gene lists read by software from the paper's tables and supplementary files (Rummagene). Names were converted to human gene symbols, whatever the organism studied; row order is not kept.

Column: media-1.xlsx-Data_S8-EUK_eggNOG_name
Genes (2468): ACTR10, BRMS1L, AIMP1, PGP, ISCA1, UPP1, LMAN2, CADPS2, ATP6V1H, MRPS9, POLR2J, OGFOD1, DBNL, WDR81, GNB1L, MYLIP, MRPL12, TRAPPC6B, MED31, IYD, HDAC2, CCDC43, LNPK, NUP43, CASQ2, WDR3, ARSG, MSH6, CPAP, MPC1, FUT7, MTMR10, LCMT2, PPM1G, MRPL23, PIN4, MAP4K1, ATP6V0C, KATNA1, TREH, TDO2, SEC23IP, ST7L, ATF1, DDC, TTC21B, PSAT1, ALG11, BUD31, SRP9, GOT1, RPL27, CCNB2, OPLAH, EFCAB3, PLPP6, GTPBP3, GCAT, SLC25A40, AGPAT1, RICTOR, TXNDC9, RBBP4, KDM1A, OCA2, DENND4B, UQCC1, BTK, RABGEF1, TOLLIP, NOL6, GARRE1, TSN, SF1, TEX261, CTPS1, LIM2, CAPRIN1, NIP7, SYPL2, DNAJC2, RAB14, MRPL22, DTL, TMEM63C, ARMC1, PEX11B, RRAGB, ALDH1L1, TMEM120B, CNOT3, RIC1, NRDE2, POLK, RANBP3, PIKFYVE, DDOST, KIF4A, EPRS1, LZIC, DNAH1, LBR, ISY1, GNL1, NMT1, SRPRA, RMC1, CNTD1, NPC1, ATP2C2, RIT1, EML5, ZSWIM7, RPL15, USP32, SH3GL1, ABHD4, RPS21, POLD1, NEB, UBXN4, SEC11A, BRSK1, ETF1, PDCL3, ATPSCKMT, TMED7, PDAP1, YARS1, CEBPZ, POLR3K, PAN3, MCCC2, LARS1, PIP4K2B, EXOSC5, RBL1, BANF2, MVD, C1D, KANSL3, HEXB, GMFG, NOP56, AKT3, ATP6V0E1, ZMAT2, EPG5, NOX3, SLC7A9, ARAP1, PLK4, SREBF2, ARHGEF12, MIPEP, TMLHE, ARPC4, SF3A2, RRP9, CASD1, CANT1, NUDT12, TMEM41B, OTUD6B, UGCG, CAMTA2, ERMARD, STK16, ZDHHC2, FOXRED2, PPP1R18, SC5D, IHH, PSMA4, GTF2H2, FEN1, PSMB5, EIF3B, GAPVD1, XPO5, PCTP, PITHD1, DCUN1D1, SEC14L1, ZUP1, XPA, MAN2B2, MYO15A, VPS28, MMUT, BET1, EIF2D, CSNK2A2, TRIP11, MYL12B, WDPCP, EEF1B2, HID1, GLMP, KIF21B, RPL10A, RGS1, TMEM134, HEATR1, RAB3GAP1, DHX37, RPN2, GRHPR, PDE12, GTF3C5, RPL5, MTO1, VAV2, ATG12, SMC6, NOL10, LSM8, SRMS, RPL32, TMEM192, PCNA, SF3B5, DNAJC11, BPHL, RPL24, LYRM2, P2RX1, EIF3E, SLX4, ELMOD3, ASAP1, PRKAR2B, EZR, PGM3, FUZ, SNF8, PCMT1, AACS, NDUFA9, SPPL2A, SLC25A21, ATP6V0A1, ZMYND19, BUB1, RELCH, GET4, LUC7L, UBXN1, PPP2R3C, RRP12, RAB11A, SDHAF3, INPPL1, PAH, PNPLA6, VAMP2, SLC25A3, FAIM, ME1, MVK, VPS53, SHOC1, NAA40, GDAP2, RAD18, ACAD10, MANEA, RAB24, ARF1, MAST4, VPS13D, FAHD2A, TIMM13, KCNJ1, PLA2G12A, SIL1, RBM18, RBSN, PRIM2, DDX52, ABCC6, NOC2L, MAGEB10, SGPL1, SCFD1, BTD, EIF3D, NDUFS4, GALC, RBKS, LMBRD1, DLST, MOCS2, ISYNA1, ZNG1A, MPP7, BKGD, MIGA1, HPS1, PRDM9, DNAI3, SLC30A2, ZCCHC14, MED8, ACTMAP, PTRH2, IDS, WDR1, RPL9, VPS51, SF3A1, RNF216, CDK5RAP2, SNAPIN, CDC73, AGPAT5, DPM1, RPS25, RPS10, GALK1, CAND1, COX10, GFUS, RHCG, RPP40, MECR, ARPC2, MAT1A, DCTN1, RPL22L1, DCK, SGSM2, SNRNP200, WDR53, SCYL1, RPS24, TBC1D4, TBL3, HINT1, TRMT6, CENPE, SH3PXD2B, MICU1, VMA21, SUMO2, PMPCB, YEATS4, ACO2, RPL17, EIF3J, MGME1, HABP4, CCNDBP1, CDC42BPA, REV1, TSEN2, DUS1L, UQCRFS1, FAM185A, RFT1, RAD54L, FLNC, FGFR1OP2, BCKDHA, ROR1, KAT7, MCM4, RER1, SLBP, PAF1, ELOC, NARS1, IDH3B, PEX3, SNAP23, DDX1, RASA2, MAP4K2, COMMD4, CCDC6, TMCO1, ZPR1, CPSF1, ARHGEF3, UTP23, STK38, AATF, COMMD1, ACADM, MRPL21, RNASEH2B, ALAD, DBF4, SETD1B, NSA2, GAD2, UQCRQ, CBS, SEC31A, COX6A1, GPHRA, PTS, TMEM50A, PHLDB2, PSMA5, PDCD6IP, CTSC, HPD, VTA1, SIGMAR1, TIMM50, DPYD, EXOSC10, PRIM1, RAD17, DUSP7, BAIAP3, BAZ1A, TGFB1I1, ARHGAP42, ECHDC3, LATS1, FDX1, FKBP15, PSMD14, TCF25, MRPL57, VAMP7, RACGAP1, LETM1, POLR1H, MLYCD, ERCC6L2, CFAP58, FHIT, ASCC3, SNRPA1, EXOSC1, FIS1, MTFMT, CCNC, H2AC1, PPP5C, WIPI2, FSCN1, MRPL32, SSX2IP, TAF13, WDR36, RIPK3, DNAAF1, DDX42, BBS7, SPG21, WDR83OS, PMP22, NCSTN, CASC3, MSH2, GOT2, UTP3, PSMD6, DNAH9, ALDH3A2, RRP15, PRADC1, TAF1B, LYSET, TSR2, HSD17B12, BRIP1, TRNT1, SNX4, CERT1, TUBGCP2, AP1G1, KIF3A, NAA15, VCAN, ORMDL3, PCYOX1L, PAXIP1, UQCRH, CABCOCO1, MRE11, FOSL1, RPS6, PPIB, CNOT2, ACOT9, WWC1, CMTM4, DNAJC25, TMEM220, SYCP2, CABIN1, MAN1B1, CNNM2, IPO5, ERGIC3, HSPD1, HPS4, LCMT1, PPP2R3A, PPP1R3A, REX1BD, DDX41, ETFDH, USP30, TFG, ELOB, TMC7, MRPS10, SLC40A1, PDPK1, PIF1, TUBGCP3, FXR1, RUVBL2, PSMD7, MALSU1, FRMD8, HIGD2A, PSMA2, ANKRD52, VWA5A, NCAPH, TP53RK, MCM10, PSMC3IP, BLZF1, DHX15, COG3, TAT, ISOC1, ANKLE2, ARB2A, CYB5A, CIAPIN1, CEP89, CAB39L, RAB8A, DNAI7, PYROXD1, ACP5, STK4, TRIAP1, APRT, EIF3M, PSMD1, CRK, GRK6, CKS2, KPNA6, STT3B, WDR43, WDHD1, EEF2K, RGL3, USP25, RNF185, PSMD12, RETSAT, CCDC93, LACTBL1, NOSTRIN, UFL1, ATP23, PCDH9, TRAPPC8, AP1S2, PKMYT1, FDXR, GPR155, NME2, CUL4A, TMED2, EPC1, ACYP1, OXCT1, ZDHHC6, ZWILCH, PHLDB3, F8A1, ASF1A, CEP76, COMMD6, CEP43, VWA3B, UNG, RAD21, CENPO, DUSP12, RABGGTB, PIP4P2, PRDX3, UBA1, TOMM20, PLAA, SYNPO2, CHTF18, SLA2, ATRNL1, SNRPD3, NCKAP1, ITGB6, PTPRA, CENPI, PIH1D1, CCDC146, NCAPD2, RCOR2, KYAT3, DNMBP, PEPD, PAM, EIF2S2, ARHGAP11A, USP6NL, XPO4, TOPBP1, FBXL20, ITSN1, ZRANB3, GNPDA1, CGAS, CSDE1, RAB34, VPS41, RPL19, CDS1, RBM28, FIGNL1, CPNE3, MTMR14, FUOM, SPNS3, SLC35A2, TMBIM6, ADCK2, SREK1, EMC8, SDR9C7, XRN2, ATP6AP1, PRP4K, XDH, NNT, RPL7A, NGLY1, LENG8, CLPTM1, CFAP57, CDC5L, RTCB, ENO1, KAT8, HM13, DMAC2L, PYM1, NCAPG2, ECH1, SDCBP2, IST1, GCC1, MED15, RPL7, ATP5MK, VAPB, PPIG, TIPRL, RTF1, ATP6V1D, GZMM, PLCB2, ATP6AP2, ZC3H3, TMEM214, SLC38A6, YKT6, HMGB2, SPCS2, RAP1GDS1, CROT, AK7, UROD, LAMTOR2, SSR2, CTH, CCDC148, M6PR, GAD1, NOP53, PTDSS2, MRPL10, NCBP1, WDR37, SKIC3, PXMP2, DCTN3, ATG4C, MASTL, ACP2, ABCD3, TXNDC12, RPLP0, PLB1, PSMD13, PRDX4, POC5, ACER2, DNAJC7, INTS14, ZMYND12, ZC3HC1, DDX54, HNRNPM, PASK, CHMP3, B4GALNT4, DNAJC9, WEE1, RASA1, ALAS2, WDR55, EMC3, PEX11G, CHL1, PROM1, SCAPER, TRPT1, GOLGA1, EEF1AKMT1, CSTF1, ELMO3, PDF, COMMD3, PSME3, APLF, LENG1, MRPL41, H2BC15, PCF11, SPTLC2, EBP, GFOD2, DDX31, PSMC4, BTAF1, PCYT2, SLC38A10, COPE, KYNU, PRKCSH, KMT2D, HERC2, PLEKHM3, MOSPD2, TUBG1, PRPF19, RAB10, RANBP2, SNRPD1, TOB2, HAUS4, TMEM175, TUSC3, CDK10, NDNF, EPDR1, STRN3, ITGB2, BSDC1, STX6, SLC35F6, ARL2, TMX3, CARS2, MRPL45, COX15, SORL1, PPIL1, SLC44A5, ACP7, ATP5F1A, PABPC4, GSR, CYRIB, MLH1, EI24, NIPAL2, TIMM8A, GTF2B, B3GALT6, BIN3, ADGRG2, DNAJB5, ATP6V1B1, GOSR2, RIF1, SEPTIN12, FNTA, DDX19B, FCF1, ASRGL1, USB1, COG8, UBE2C, ACACB, KY, BMS1, TBX6, CD2BP2, DHDH, DOT1L, METTL18, SEPTIN7, ORC6, STK36, NCAPD3, PLOD1, RPS3, ODR4, CDK5RAP1, CASTOR1, CIT, CCDC61, TSPAN13, NSUN6, CUL2, RNLS, MEGF8, MAOB, MANF, EIF2S1, RASSF2, ARHGDIA, SACM1L, SURF4, RMND5A, XRCC6, PITRM1, GTF2F2, UQCRC2, TRMO, ARL6IP6, NOP14, PFKP, MRPL51, TBCA, EIF4E2, TMEM184B, BRAP, ACADSB, DRG1, SPTBN5, CDIPT, EMG1, TXNDC17, GOLPH3, UBE2J1, ANKS6, ESF1, C2CD2, OTUD3, NSDHL, SUPT6H, CCDC174, SLC30A6, MRM1, SPDL1, TBC1D23, MRPL19, KIAA0513, SLC35B3, GTPBP10, KCTD10, NTMT1, MRPL38, TUBD1, PFDN5, MON2, CEP290, MED18, DMC1, THADA, PSMA6, NFU1, TCP1, MAPKAPK5, ZDHHC16, MRPL1, SCCPDH, DNAJC3, TCERG1, DEK, CORO1C, CDC7, RRM1, DIP2C, POLD2, PEDS1, RACK1, ABRAXAS1, TMEM53, ACTRT2, CPVL, COMT, ASIC2, LBP, HDLBP, MOSMO, PDE2A, YTHDC2, NRXN2, TIMM10, ARHGEF38, CCDC138, SRRM1, NCOA7, PCM1, GART, SLC35B1, GIGYF1, SIN3A, SCAP, TBC1D12, NCBP2, HOMER2, WDR12, ABHD18, NAA10, NUDT19, SELENOI, ARFGEF1, CYP39A1, COX6B1, PATL1, APEX2, ZCCHC7, ERCC5, PABPN1, EXOSC4, PSMD11, TMEM267, RTN1, RRAGD, CCDC12, GCNA, CRIP2, AP2M1, MKRN2OS, SNAP91, STK33, HAGH, GLA, SAMHD1, DLC1, SURF1, CHAF1A, BLOC1S3, MYO3A, RADX, PEX14, U2SURP, MVP, MOGS, DGAT1, FAN1, GRWD1, NECAP1, DBH, DDX47, SLC12A2, PRKAB2, ZFYVE21, TPK1, EIF5, DCTN5, DKC1, NSUN5, MED4, SMC2, POLR2H, MRS2, STX7, RNFT2, FDX2, IFT27, BRPF1, MRM2, ITGAV, POLR1F, CCT2, IPO7, GSK3A, U2AF1, DDX18, SLC9A4, CHCHD2, NSFL1C, CWF19L1, MYO7A, RFC4, WDR75, PLEK2, KIF18A, CDC14B, THUMPD1, DGKE, ZRANB2, ALDH4A1, HYOU1, TLCD4, SEPTIN6, UTP15, PRKAG2, SOX6, POLR3B, MRPL13, CEP95, SSR1, BROX, CPSF4, ABCF1, TUT4, NTHL1, UVSSA, RAB3GAP2, NSRP1, GTPBP4, MRPL40, PIK3CG, CEP192, PARP2, STAM2, UBE2V2, DHX8, MCPH1, RUSC1, CENPL, UBE4B, FAF1, CDK5RAP3, CAT, TTC7A, PXK, PEX16, ABT1, CAV1, UFSP2, INCENP, MKNK1, NAPSA, AGAP3, SRRT, ADA, NCAPG, MFN2, UBFD1, SMC1B, EIF2AK4, PPFIBP2, NSMCE1, POLRMT, WASF1, RBM26, ATP6V0B, JADE2, CDC45, DNAJC17, LIG4, ASTE1, FHIP1A, NDC80, NAT10, PKN2, SNX13, AAGAB, LIN37, GABPB2, CYP11A1, YAP1, PSMA7, TBCCD1, TIAL1, U2AF2, AGL, REXO4, TARS1, SF3A3, WDR33, SERHL2, BCAS3, LMOD3, MCUR1, CERK, FER, RFWD3, QDPR, BCCIP, MAP3K19, EIF3H, CHD4, TRAM1, PITPNM2, ARHGAP19, SOS1, EFR3A, SCYL2, GNPTAB, WAPL, MEST, DHTKD1, CREB1, DYNC1H1, SKIC2, MOXD1, CRAT, FBXW5, IPMK, ATP5F1C, HEATR5B, FARSB, GET3, DGKQ, DCAF13, GATB, ABCD2, MSH3, XPO6, DSCC1, TBCB, IMMT, RPA1, RPS14, XPR1, ERN2, CIAO3, SART1, EEF1AKMT2, TLDC2, CCDC91, ERI1, CHAC2, NOP9, WDR70, SLC35H1, FKBP9, DENND10, AGMO, DNAH5, HGD, BRAF, SYNGR1, TLE1, HAT1, CZIB, AGMAT, PAICS, NUF2, CBY1, METTL5, SNX30, ASPDH, CHEK2, TMEM128, LMAN1, GCLC, PREB, DBT, SENP1, MRPL18, TRMT5, PGPEP1, SDAD1, ERCC2, RIOK1, FHOD1, CHMP5, CASP8AP2, LIAS, INPP1, SYVN1, PTAR1, RAD50, TSR1, ASH2L, PSMB6, DNAJA4, FANCL, TXN2, DYRK1A, NTAQ1, ANGEL2, MAN2B1, BLTP2, TOP3B, GSX2, DARS1, TAF7, CFAP65, UPRT, SRPK2, FOXL1, SLC39A12, ATAD2, POLA2, CCT7, ESPL1, DCTPP1, SMPDL3B, CD248, MAP3K13, CIRSR, SDR42E1, XAB2, BORCS8, CLASP1, SHQ1, NDUFV2, DPM2, COMMD2, HSCB, ZC3H15, TAF4B, WWP1, ACO1, NKAP, DSTN, VPS9D1, DRC11, CSNK2B, CTNS, TMEM222, VPS37C, NXF1, CHM, RRP7A, RPAP2, PPIE, RTF2, SLC35E1, SSB, SLX1A, PRPF31, UBA5, C4orf33, STT3A, NDUFA5, ANKLE1, MFSD2A, ACIN1, HPSE, PPAN, FNTB, AAAS, LRRC40, DDX46, PRMT5, PISD, IFRD1, ARSK, NTF4, MTARC2, NUP50, COA7, PPIL2, CYB5R5, CYC1, FRYL, GSPT1, CHURC1, RBBP6, HACL2, SHMT2, SCFD2, ASNSD1, IPPK, TSLIG1, ANKRD11, CARM1, ACAD8, SDHAF2, FLOT2, MAGEH1, PPME1, GBA2, VPS29, MCM6, DPP8, HINFP, FRMPD3, SLC7A6OS, WDR59, MEAF6, PREP, CDC42SE2, MTAP, CDC37, TBCD, THOC6, SLC2A5, THOC5, CIAO2B, MRPS25, IARS1, IMP4, ATG3, NEFH, MDH1, BUB3, GPATCH4, HACL1, EIF2B5, HDAC10, WRAP73, ACMSD, DDX23, UBA2, SAE1, XPO7, EIF2B2, SNRPF, INTS11, MYDGF, CCNK, HIKESHI, PTTG1IP, SAP30BP, ARPC5, ZFC3H1, VPS25, GPX1, DUOX2, PRPS1L1, EIF2B4, CPT2, CELF5, HADHB, USP39, NAA60, NFX1, RPF1, UGGT1, DOLK, PLIN2, CARS1, DAP3, PTGR3, SLC67A2, RALBP1, NDUFS6, SLC8B1, EIF3L, DOK7, ATP1B1, HEATR3, PHAF1, CEP57, EIF3I, ACAT1, PIPOX, POLR3E, PEX1, UTP11, ACSF2, KIAA0753, POLR3D, TXNL1, DARS2, MYC, MRPS7, STXBP5, CWC27, SLC25A36, FAM50A, RAD54B, MND1, KMT5A, CHMP6, SUN2, LAMTOR4, POR, COQ9, UBXN6, CNOT9, ELP3, PEX19, ZNRF2, CCDC134, PARN, KLHDC4, OSTF1, TBC1D25, PLS3, ECSIT, FES, CFAP73, DNAJC13, SEC16A, RMDN1, MTX1, MPST, TOMM40L, DGKI, ACTL6A, PDHA1, ATIC, MYO1H, NLE1, CCDC47, CFAP61, NUP160, KMT2E, VPS33A, BZW2, SHB, TMED10, PES1, REV3L, NAF1, RPAP3, XRCC1, LHFPL7, PLA2G7, LSM7, PLEKHA1, VPS35L, GANC, SPTAN1, AMACR, EIF1B, GARNL3, RAPGEF4, ACAA2, POC1A, SEPSECS, LMNA, OSBPL8, ADPRS, ZNF593, FAM13A, PTPN21, POLR1A, DNAJC14, MAF1, NDUFAF3, HSD17B7, SLC60A2, USP37, PRPF18, PRR11, SMIM14, BCAS2, NDFIP1, RTRAF, USP45, DCAF6, GK5, PCCB, SGSM3, GTPBP1, IFT88, PRC1, MNAT1, EEF2, INPP4A, CYP11B1, STRAP, ADSL, TSEN15, RNF157, PSEN1, WDR4, SH3D19, PUS3, HSPE1, SF3B1, BIRC3, GMPPA, AKTIP, ING3, CPB2, AOAH, C12orf43, LPCAT3, CDA, AKT1, CLNS1A, RNF213, AQR, ACADS, MRPL54, PSTK, CYB561, NAA50, RBBP5, ADAT2, RPL36A, NR1I3, ELAC2, PINX1, SLC35D2, GGA2, RBM25, PSMB4, UBE2I, EAPP, NUP188, ECI2, RHBDF2, TTYH2, GNAZ, RBM24, SLCO1C1, RPN1, TSG101, KDM8, RAP1GAP, LSM11, POLR2C, DCP2, DPH5, EEFSEC, PGM2, GEMIN2, ADAM8, FADS2, MED10, FXN, SPAST, DHX58, SNRPE, HK1, MBD5, CCT4, ATG13, FCSK, DERL2, SLC47A1, CFAP44, NAAA, ASAH2, SKP2, SURF2, BIN1, TMEM38B, WDR90, PMPCA, TBC1D22B, EIF2B3, NUBP2, CDC50A, VPS26C, GNB4, GPKOW, HIBADH, AP5M1, ATPAF2, EBNA1BP2, SYNRG, ALKBH7, VPS26B, SCLT1, ARL1, RPL27A, HGH1, BRSK2, TIMM23, SIAE, RAB9B, CHCHD4, TPP1, IDI1, PSMB7, DEF8, RPS8, NDUFV1, TMEM223, MTREX, PGM1, RPL13, OMA1, TXNDC5, TUBGCP5, VBP1, RBM4, ARRB1, PRPF6, ATP8B2, MGLL, TMEM165, TPX2, POMGNT1, PIR, FOSL2, RNASEH2A, SLC25A37, PUM3, SET, SMC4, DNAJC15, IGF2R, MESD, PAFAH1B1, ZEB2, RRS1, UVRAG, PHKB, SSR3, CXorf38, SHPRH, EMC7, GNPNAT1, DENND3, TRPC3, FGF22, TPRKB, DLG3, C4BPA, GIT2, FNDC3A, TXNL4A, TTC36, OSTC, ADIPOR2, PRKRIP1, PHB1, CSE1L, HROB, TIMMDC1, FDPS, EVL, MTHFD1, RALGAPA2, POLR2D, MKLN1, MKRN1, COQ8A, STARD9, MAT2B, SDE2, UFC1, CAPZA2, RRM2, ZNFX1, QSOX2, PHGDH, MRPL24, RANGRF, KPNB1, SNX25, DGKH, CTR9, RPL21, PA2G4, CLCN6, GREB1L, H3-5, MROH1, COQ7, MRNIP, H4C14, MGAT5, USP54, APBA2, RWDD1, UBALD2, HNRNPLL, LCLAT1, GAS2L1, DUT, UQCC2, MPHOSPH6, GAREM1, DRG2, CCND3, B3GAT1, PAOX, IPO9, SLC25A38, SH3YL1, WDR47, RELN, MLX, THOC1, COX4I2, SLC49A4, PRRC2A, TBCC, RPL30, ACSBG1, WDR41, MNT, UBL3, GNL2, MPHOSPH10, PYCR3, CWC22, DHRS7, TSC1, SEC13, NECAB1, AMT, SSRP1, SPTLC1, TRAPPC2, NOP2, NDUFA6, CRNKL1, PDZK1, SERINC3, SSU72, SVEP1, MTCH2, AHCY, NUP58, MFAP1, LARP1B, STOML2, AP3B1, GTF3C3, RNASE1, MOB1B, GRAMD1B, PDIA5, TRMT2A, EFHD1, TRAPPC12, SIPA1L2, APPL2, USP5, SLC29A4, GPATCH3, UNC45A, CDO1, UAP1, DUS2, HPGD, DAD1, AVL9, SEC61G, UFD1, DDX56, ENOSF1, SZT2, ZFP36L2, ADK, KIAA0319, DLD, EIF2B1, LPCAT2, NARS2, POMP, NEDD4L, PDCD10, HACE1, COX11, ERG28, ACAP2, C2orf76, MFSD11, FLII, EDF1, TUBA3D, PTPN23, USP35, STAMBPL1, SNRK, RAB18, GRAMD4, MCM8, METTL1, GTF2E2, MDN1, COQ6, CFAP47, MRPL46, PARG, PSPH, ARHGAP6, SLC49A3, DAGLA, MFSD8, TSC2, CDC6, COMMD9, R3HDM4, SUPV3L1, PAK1IP1, TRIM56, RCAN2, CLSPN, MRTFB, CCDC62, ZFAND4, MRPS2, ITFG2, RBM8A, TACC3, ADRM1, PRUNE1, NUCLEOLIN, MTHFR, TPT1, SLC2A4, SLC15A1, REEP2, MYO1E, CACFD1, RPL3, NUP153, DCLRE1A, SERAC1, HYPK, GMDS, SEC63, UTP25, PITPNB, ADA2, METTL2A, RUNDC3B, SFSWAP, PTPN9, BRWD1, CYB5R4, C6, SAP30L, RPL11, SCLY, PRPF3, PRCC, FLOT1, NCAPH2, ITPKA, PURA, GPAT4, MGAT2, MMGT1, GEMIN5, FAHD1, IFI30, ARL8A, NOC3L, ATP6V1E1, FBXO4, HSPBAP1, ERN1, EOGT, TCEA1, ATP6V0D1, TPI1, VDAC2, DDX49, AKT1S1, SUPT16H, ROMO1, WDR18, EXOC4, TIMM9, DDX11, RRP1B, PDSS1, SPRYD7, SLU7, LSG1, CTSZ, PHB2, TXNDC15, DMXL1, HPRT1, KCTD5, NBAS, CETN3, FANCE, GFER, FBL, XRCC5, GTPBP8, EXOSC9, MED21, FBXO9, ATP6V1G1, COMMD5, SOD2, BAG1, SDF2, DZIP1, MRPL44, STX16, GAR1, FLNB, SPTBN4, SNX2, MLXIPL, VPS35, NPC2, PIK3CA, AGK, NUCB2, DEFA1, AP4E1, PNO1, CIB3, AKR7A2, MED19, XPO1, SRM, ANKFY1, RBM22, MTHFS, GPD2, PRELID1, BTF3L4, AGTRAP, ALG3, SLC26A11, SELENOO, WDFY3, METAP1, CCDC77, MKKS, MAD2L1, PPM1B, SLC68A1, ELP6, UBXN7, TENT4B, KLHL17, DEPTOR, UBB, ADAMTS9, LTV1, SLC39A9, IWS1, FARS2, PLEKHH2, DENND1A, TIMM29, STUB1, MAPRE2, LRRC18, GRN, SETMAR, CERS5, HSD11B1L, TTC1, PDK2, EXOC2, SIK3, PHF10, SDHC, MTFR2, MAP3K6, POLR2G, PFDN2, OPA1, TIMM21, MYL6B, HOOK3, SPC25, CCDC86, PSMB1, USP46, CEP44, TSNAX, STX17, MED22, GSTA4, SSR4, PIK3C3, NDUFS3, WDR7, SRPRB, KPTN, DMPK, ABHD13, NUP62, KRI1, PLXNB2, CTU2, COG5, IP6K1, COQ5, CNN1, GPA33, SARAF, ADSS2, CLCNKA, NXT2, GMPS, ARIH2, MRPL52, RFC2, SUGT1, HSBP1, SLC29A1, NDUFAF7, CTU1, ATP5PO, PACSIN3, DPH2, CLTA, CYB561D2, RPL37, LIN7C, CYB5R1, CCT8, HYAL1, MYG1, CCNE1, DNAAF2, PNN, AAR2, PLEKHG3, TPTE2, DPYS, UBE3C, RPS26, DCLK1, TMEM130, CTSA, ELP1, PDZD8, GCA, DENR, INPP5A, ADH6, MICOS10, CCR4, PDCD11, EIF1AX, RALGPS2, FLAD1, PIN1, CALR, PSMD5, ABLIM2, HAUS7, MAPKAP1, EMC1, IDH2, C8orf82, CRCP, UBL5, TSFM, SLC35F5, DBI, POLR3H, RUSF1, SNX17, RBPMS2, NOB1, ANKRD13C, ARHGAP15, RIN2, SBF1, CWC15, RANGAP1, SMC5, RFC3, IMPDH2, CD164, CHD7, NT5C3B, RABEP1, GFM1, CCDC25, FAM184A, POLR1G, UBQLN1, MTRR, SLC18A2, MGAM, CUL3, RIOK3, CHID1, MT-ND5, PSMA3, VWF, LEPROTL1, PDPR, HTT, RNF14, CAPN7, KCTD3, TIMM22, NUDT21, TBC1D24, ORC1, URM1, ECHS1, TWF1, QNG1, RXYLT1, PUS1, KIF1B, ACTR2, CCDC112, NUP214, LIMS2, STIL, CSNK1A1, PHYHD1, CREB3L3, USP8, TP53BP1, KHK, NUDT8, BBS9, PSMD9, AKAP10, CHMP1B, NASP, TNKS2, SCAMP2, PUF60, IPO11, BOP1, RUBCN, ALKBH6, KIF24, NCF4, SLC1A2, DHX29, TMEM115, EVI5L, WDR48, CSRP1, MRPL27, WDR89, ETFA, SDHA, MTSS2, AP3S1, DIMT1, MYL9, SNAI2, SYNPR, VPS45, SCD, VPS39, RPL14, METAP1D, PCK1, TVP23B, LAMTOR3, EXD3, TIMELESS, TPRX1, SUCLG1, AFG1L, ARFGEF3, MMS19, MYRF, METTL14, CCDC22, ATG5, RNF26, HSP90B1, KLHDC3, SCO1, PPP3CA, POLE, ST8SIA4, ILRUN, CAPZB, EDC4, UCHL5, TTI2, UBR3, GALT, PSAP, SLC51B, FPR3, CCNQ, ACTR6, KLC1, RO60, PRKD1, COX5A, TYMS, CILK1, TMX2, MAP3K4, TDP2, MMAA, DEGS1, ULK3, SARS2, YJU2, PPP1R21, MCTS1, LZTR1, PPP4C, AKAP17A, PNPLA1, TALDO1, LSM3, RPS16, TM7SF3, RALGAPB, POLR1C, STARD3, MRPL47, CEP85, AIMP2, WDR13, HARS1, MCM5, ATP5F1D, ALLC, YIPF5, FAM32A, CCT5, EXOSC7, C19orf44, VARS1, NPEPL1, ATG4B, PER1, SH3GLB1, GNS, COMMD7, POLR2I, MOCS1, ALDH1L2, PSMD3, VEPH1, SF3B4, SH3PXD2A, CHORDC1, PSENEN, PIBF1, ATP5MG, YIPF6, IGBP1, PRKDC, PDCD2, PHYH, SNX29, SMCR8, BOLA2B, D2HGDH, GCLM, FIG4, EIF3K, DYNC1I2, CAMKMT, PELP1, NAPEPLD, MOV10L1, ELP2, SNX24, UBXN11, XPC, HSPBP1, TMA16, SNW1, BST1, GLO1, ANP32A, AP2A2, PYROXD2, BRCC3, LSM4, UCKL1, KIFBP, MAX, ATG9A, NHP2, SSNA1, LMBRD2, NADK, TIMM44, UBR1, RBPJ, BRD8, ASPM, KCNQ1, CACTIN, HADHA, ESD, GINS1, FMNL2, ADPGK, LMF2, RRP36, SLC17A5, PLCG2, SEC61A1, ECT2, MYO6, MINDY2, TIAM1, NUAK1, TRDMT1, NIPBL, POLA1, AHSA1, HSDL2, EIF3F, PLEKHG5, COG6, HSPH1, PBDC1, MBOAT1, ACLY, SLC44A1, VMP1, PAN2, DYNLRB1, MBTPS2, CPSF2, TAF12, PPT1, PWP2, POLR1E, PPIH, LIPE, SENP8, BMP2K, ACY1, RPL37A, HSP90AB1, SART3, ARMC6, SUOX, TGDS, GCKR, ZNHIT1, MAK16, ENTPD7, MAPKAPK2, QTRT2, PSMB3, EXOC6, KANSL1, SLC25A44, ALG1, RRP8, PTP4A1, GINS3, NEDD1, RPS19, CARNS1, NUDT1, CDK11B, KCNH2, ADAT1, EFTUD2, UTP18, SMARCA4, PYDC1, TMED4, CCNL1, SLC4A11, MEF2C, CHMP2A, HEMK2, NUP88, RAB2A, EIF6, ACADVL, SCAI, HGS, UTP14A, FAM114A2, RPL6, IPO4, WASHC1, TXNRD1, ARSD, PHF14, ALG5, SYAP1, OGFOD3, PEX6, FA2H, UTP4, ENTPD3, ARF6, AURKA, TOP2A, SLC25A1, IDH3A, INTS6L, ZFYVE26, MYH7, CLIP1, TOMM70, AIFM1, SLC9A6, SNX14, TOM1L2, MRPS15, AP3M2, PPWD1, FARSA, PLK1, STING1, ETFB, BRWD3, STIM2, CPD, MPV17L2, SPCS3, VAT1, KIF23, ANAPC2, RUNDC1, PYGM, SDHD, MCTP2, HADH, LPIN3, RPS4X, DHCR24, GPATCH1, CDK19, MED1, EIF2A, SBDS, AP2S1, CYP51A1, MCM9, ATP6V1A, ELP5, TTF2, ARHGAP40, PRKCH, PCCA, NDUFAF1, TYSND1, SND1, WDR74, NSUN2, RPP21, STX18, RFK, PIK3R4, USP14, GIPC3, MRPS16, CFDP1, TECR, RPF2, SLC27A4, LOXHD1, DNAJC10, DHX38, CYP8B1, STK24, SERP2, LEO1, POLR3C, SRSF1, CTNNBL1, MICALL2, UBE3B, SGPP2, WASL, SLC25A32, SNU13, MPI, FUCA1, ROCK2

Column: media-1.xlsx-Data_S10-KEGG_gene
Genes (45): MAPK15, CD248, RAB1A, MAX, SPTB, VAV1, XYLT2, RAB23, CDC42, RAB10, CLEC16A, RAN, RAB28, RAB42, RAC1, RHEB, CAMK2B, ILK, RAB14, GSK3B, CAMK1, RAB34, CSK, RAB7A, RAB4B, FSCN2, RABL3, CAMK4, FMNL1, RAB32, PRKCE, PAOX, ITGB6, RAB18, GPR107, RAB6A, RAB2A, RAB24, GYS1, RAB11B, RAP1A, RAB21, RHOA, CAMKK1, RAB5C

Column: media-1.xlsx-Data_S10-eggNOG_name
Genes (146): FMNL2, C4BPA, MPP7, RAB9B, NDNF, TTLL6, TMEM87A, MLX, SGCG, HSPD1, RBPJ, PIK3CA, PIK3C3, PRKCH, RABL3, SPTAN1, ITSN1, ARHGAP1, RUNX1, BUB1, SOX6, RAB3B, DLC1, ARHGEF12, PMS1, RFX3, RAB8A, PTK7, STXBP5, ARHGDIB, PKN2, PTPDC1, TFE3, SRMS, LATS1, TBX6, SOS1, MXI1, PCDH9, MAP3K13, PAOX, RAB22A, FNDC3A, RDX, VCL, RAB10, RAB34, DIAPH1, RABL6, IFT27, CHN2, WWC1, ITGAV, VCAN, MYC, PARVA, RAB18, STK4, ARHGAP11A, YAP1, FES, ABL1, GRHL2, TPRX1, FOXL1, DNAJC27, RAB24, RAB4A, RALA, RAB14, ITGB6, SRF, ENOPH1, RAB11A, GPHRA, RAB6B, ARHGEF3, ARHGAP6, CREB1, RIPK3, CERS5, FER, RAB21, ABLIM1, VAV2, TIAM1, ARHGAP15, AGAP3, GRIP2, WDR47, ARHGAP12, IHH, TGIF2LX, CAMKK2, MNT, ARHGAP19, RABL2B, GCNA, RAB8B, MOB1B, RAB28, CHN1, ROR1, RACGAP1, SREBF2, ARHGDIA, RAB42, PLXNB2, ARHGEF38, FSCN1, DNMBP, CREB3L3, RAB23, MOB2, SPEG, PLEKHG3, ARHGAP39, CCDC62, ARHGAP42, MAX, RAB2A, RELN, FOXK2, GSK3A, MEF2C, PIK3CG, ECT2, BRAF, EZR, RAB32, CHURC1, PLEKHG5, ARHGAP40, MLXIPL, BTK, PTK2, DTNBP1, ARAP1, ITGB2, CD248, RALBP1, FGD1, FAM13A, ADGRG2, C6, DCTN1

Column: media-1.xlsx-Data_S10-eggNOG_name_1
Genes (233): GYS2, ITSN1, ARHGAP11A, NTRK2, NF2, RAB22A, RALA, DIRAS1, DCTN1, LIMS2, MAGI3, DAW1, AGAP3, LRRC57, DIAPH1, KLHDC3, WDR47, MOB1B, IRX5, ITGA4, CPN2, ARHGAP10, RAB7B, SNTG1, ABL2, TMEM87A, PXN, WDR5, ACP7, LATS1, ARHGDIA, RAB2A, SLIT2, SOS2, SREBF1, ARAP1, RAN, ITGB2, CREB3L4, PRKCE, STXBP5, FNDC3A, PIK3CG, ARHGAP6, MOS, MLXIPL, MAP3K10, GSK3A, EIF3G, KSR1, RAB4A, TFAM, MAP3K13, ARHGEF6, ADGRG6, ABL1, SOS1, NFKB1, CERS5, GTPBP2, CREB3L3, TMEM116, ECT2, DTNBP1, FAT4, C6, RAP1A, PIEZO1, IGFALS, BRAF, PLRG1, ENOPH1, ITGB1, RRAS2, RHEB, MAPK11, RAB6B, IFT27, MNT, FOXK1, MET, CPLANE2, FSCN2, CLEC16A, TIAM1, ARHGEF17, CREM, RFX3, ECT2L, RAB3B, MFHAS1, RIPK3, VAV3, RAB34, GPR157, CHURC1, MPP7, PMS1, VCL, RAB42, CAMK2G, TBXT, CRACR2B, FOXJ2, NET1, MAPK14, TLN1, RAB11A, PLEKHG3, ARHGAP12, RHOD, IRAK4, DLL1, ILK, PKN3, LRRK1, RELN, CAMK4, SGCG, FES, RAB8A, ARHGEF12, PAOX, SPTBN5, RHOB, DNAJC27, GPR107, MAP3K20, ARHGAP1, ARHGAP29, ERN1, DLG1, GCNA, VAV2, MAX, LRRK2, EYS, MEF2C, BUB1, OCRL, ROR2, RHOT2, CSK, CHN1, LRG1, ARHGAP39, ACTN4, RAB24, DCLK1, ARHGAP27, RAB9B, RBPJ, TFEC, GPHRA, ITGA7, RAB28, TTLL6, FAM13A, PTCHD3, FOXN3, RAB10, ITGAV, NDNF, ZFHX3, BLK, RALBP1, MAPK3, FMNL2, IHH, RAB14, RABL3, MLX, SNTG2, CAMKK2, ARHGDIG, CREB3L1, DAAM1, MTOR, LIMK1, RHOA, RDX, SRGAP3, ITPR2, FAT1, RABL2B, STK4, NOC4L, MYC, PKNOX2, SOX4, RACGAP1, MAPK15, ADGRG2, PARVG, PALS1, MYCN, DNMBP, ROR1, PTPDC1, SSRP1, RAB1A, FTSJ3, FER, ITGA9, FOXJ1, PARVA, RAB21, SRF, EZR, ARHGAP18, ARHGAP44, MAPK7, MYO9B, FOXG1, ANKRD27, RUNX2, YAP1, RAB23, PIK3C3, MAP3K7, WWC1, ITPR1, MOB2, PTK2, RAB18, GRHL2, RABL6, PLEKHG5, ARHGAP17, DLC1, PRKCH, RAB32, ARHGEF38

Column: media-1.xlsx-Data_S11-eggNOG_name
Genes (53): MSH2, THOC5, DIAPH1, ACTR10, CORO7, FMNL2, SPO11, HFM1, DSTN, PLS3, ARPC5, CORO1C, DBNL, NCKAP1, FLII, MLH3, MSH4, HORMAD1, ACTR6, TRIP13, CARMIL3, WASHC3, TWF1, MLH1, ACTR2, PSMC3IP, MUS81, WASHC5, ACTRT2, EXO1, SMC1B, BRK1, MSH6, ACTL6A, ARPC4, WASHC1, RAD21, WASHC4, ARPC1A, FLNB, ARPC2, MND1, WASL, CTTN, FHOD1, MRE11, PMS1, ASCC3, RAD50, DMC1, FLNC, TEX11, WIPF1

Column: media-1.xlsx-Data_S11-eggNOG_name_1
Genes (64): ACTR10, HFM1, ACTL6A, PMS1, DMC1, MSH2, MLH1, RAD50, CORO1C, SMC1B, VASP, EME1, SMC3, EXO1, CARMIL1, ACTB, VILL, FLNB, FMNL2, DAAM1, WASHC4, ARPC1A, WASHC3, TWF1, DSTN, FLII, PSMC3IP, MRE11, RAD51, FLNC, TEX11, ACTR6, SPO11, MSH6, RAD21, MND1, FHOD1, DBNL, NCKAP1, ACTR3B, THOC5, DIAPH1, WASHC5, PLS3, DIO3, MUS81, CORO7, MSH4, ACTR1A, TRIP13, WIPF1, CBLN4, ARPC5, CTTN, WASL, ARPC4, WASHC1, MLH3, ACTR2, CYFIP1, HORMAD1, BRK1, ARPC2, AVIL
